Gene lists read by software from the paper's tables and supplementary files (Rummagene). Names were converted to human gene symbols, whatever the organism studied; row order is not kept.

Genes (119): APOB, C8G, C8B, TUBB4B, DNM1L, TLN1, CYB5R3, GNAI2, VCP, HBD, YWHAE, ENO1, FGG, SERPINA4, ATP5F1A, ITGA2B, EMILIN1, CXCL12, ITGB1, FERMT3, CLTC, TGFB1, TUBA1B, PTGS1, ILK, B2M, C6, ARPC4, HSP90B1, THBS1, NIT1, C5, JCHAIN, TUBA4A, APOA4, PRG2, GSDMA, MMRN1, C7, ENDOD1, ACTG1, C9, SLC2A3, RPN2, ITGB3, TBXAS1, PTMA, RHOA, MYL6, GP1BA, ATP2A2, SAA4, MYH9, GC, TREML1, ATP2A3, PSME1, HSD17B4, APOC2, APOH, H2AC6, CD36, ANXA2, APOE, ACTR3, RAB1B, MMP3, FLNA, ACTN1, CAVIN2, FGB, ATP5F1B, APOA5, RTN4, C8A, TGM1, POTEE, GP1BB, TUBB1, ZC3H18, SPP2, VIM, ERP29, GP9, FGA, APOA1, TPM3, ARPC2, APOM, STOM, MT-CO2, CANX, PGAM4, MPO, TPI1, HLA-B, H2AC21, H2AC12, CAP1, S100A11, NEDD8, MYL12A, CASP14, LPA, ARHGDIB, CELA2A, ATP5MC2, ANXA1, RSU1, ZG16B, GNB2, RAB27B, ECM1, VCL, CAT, IDH2, RNASE4, CLIP2, AGT
Column: lupus-12-2-s003.docx-0-Gene_name

Paper: PMC12598954
